Gene lists read by software from the paper's tables and supplementary files (Rummagene). Names were converted to human gene symbols, whatever the organism studied; row order is not kept.

Genes (5): IL10, SOX2, TLR4, GFAP, GAPDH
Column: ijms-26-00405.nxml-Table_1-cDNA_Target

Paper: PMC11720426
